Paper: PMC2841699
Source: Rummagene, which extracts columns of genes from supplementary tables. Genes are given as human symbols even where the study used another organism, and not in the table's order.

Column: v1.xml-Table_1-Gene
Genes (10): S1PR3 S1PR1 HPRT1 LPAR3 LPAR1 S1PR2 VEGFA FLT1 LPAR2 KDR
